Paper: PMC4692263
Source: Rummagene, which extracts columns of genes from supplementary tables. Genes are given as human symbols even where the study used another organism, and not in the table's order.

Column: pone.0144924.s001.docx-0-Gene
Caption: target genes, primers were designed and quantitative real-time PCR was performed as previously described (**S1 Table**)  Primer sequences used in quantitative real-time PCR.(DOCX)  Click here for additional data file
Genes (6): RORA, RGS5, EMP2, ITPR2, MAF, KIF13B
